Paper: PMC5720344
Source: Rummagene, which extracts columns of genes from supplementary tables. Genes are given as human symbols even where the study used another organism, and not in the table's order.

Column: emss-69059.nxml--Gene
Caption: showed that detectable mRNA was present only for the seven TRP channels shown in **Table 1**  mRNA levels of TRP ion channel genes in MAH cells in growth medium containing dexamethasone (5 μM) and in differentiation medium containing growth factors bFGF (10 ng/ml), CNTF (10 ng/ml) and NGF (50 ng/ml).All genes within the TRP channel family and the six cyclic nucleotide-regulated channels (CNGA1-4, CNGB1, and CNGB3) were examined. The seven genes listed are the ones whose mRNA levels are detectable in MAH cells in either condition. FPKM is fragments per kilobase of transcript per million mapped reads. The p values give significance of change of expression using one-way Anova; q-values are post-hoc corrected for multiple testing using the False Discovery Rate (FDR) method. Two biological replicates in each condition were deep-sequencedTRPC1TRPC2TRPC3TRPV2TRPM2TRPM4TRPM7
Genes (6): TRPV2, TRPC1, TRPM7, TRPM4, TRPM2, TRPC3
